Source: Rummagene, which extracts columns of genes from supplementary tables. Genes are given as human symbols even where the study used another organism, and not in the table's order.

Genes (153): ADA, ADAM19, ADAM8, ADGRG1, ANTXR2, ANXA2R, ANXA6, AOAH, APOBEC3B, APOBEC3G, ARHGAP45, ARHGAP9, ARL4C, ASCL2, ATP2B4, BASP1, BATF, BCL3, BTG2, CALHM6, CARD19, CBLB, CCL3, CCL3L3, CCL4, CCL5, CCR2, CCR5, CCR7, CD2, CD3D, CD3G, CD48, CD5, CD6, CD8A, CD8B, CERK, CHD3, CLSTN3, CORO1A, CPNE7, CXCL10, CXCL9, CXCR3, CXCR4, CXCR6, DEXI, EEIG1, EHD1, EMB, FAM117A, FKBP11, FNBP1, FYB1, FYN, GALM, GBP1, GBP4, GBP5, GIMAP5, GIMAP6, GIMAP7, GNLY, GPD1, GPR132, GPR171, GPR68, GZMA, GZMB, GZMH, HAPLN3, HOPX, ICAM3, IDO1, IFFO2, IFITM1, IL2RB, IL32, IL4I1, INPP5D, ISG20, ITGB7, ITM2A, JAK3, KIF21B, LAG3, LAT, LCP2, LILRB2, LTB, MAP3K14, MAP3K3, MARCKS, MICOS10-NBL1, MLLT6, NBEAL2, NINJ1, NKG7, NLRP3, OCIAD2, OSBPL7, P2RY14, PAK1, PDCD1, PDE4B, PIK3CD, PIM2, PLAAT4, PLEKHO1, PNRC1, PREX1, PRKCB, PSTPIP1, PTPN7, PTPRCAP, PVRIG, PXN, RAB35, RASAL3, RASSF2, RCSD1, RELB, RFLNB, RFTN1, RGS16, RHOH, RNF125, RUNX3, SEC14L1, SH2D2A, SH3KBP1, SKAP1, SLAMF7, SLC18B1, SMPDL3A, SNAP47, SOD2, SPOCK2, ST6GAL1, STAT1, SULF2, SUSD3, TAGAP, TAP1, TESC, TNFRSF25, TNFSF14, TPCN1, TRAF3IP3, TUBA4A, UBD, ZNF683
Column: pone.0328250.s002.xlsx-Sheet1-Supplementary_table_1_Identification_of_CRG_based_on_WGCNA_algorithm

Paper: PMC12312977
